Gene lists read by software from the paper's tables and supplementary files (Rummagene). Names were converted to human gene symbols, whatever the organism studied; row order is not kept.

Genes (7): AK2, AQP7, HGD, KIF13B, PTPRT, WWOX, ZGRF1
Column: ADVS-13-e07602-s001.docx-1-Gene

Genes (44): ACSM2A, ANKRD36, ANKRD36C, ARSD, CAMKK2, CDC27, CYP2C18, CYP2C19, FAM8A1, FOXO3, GXYLT1, HLA-DRB5, IGSF3, KRT13, LRRC74A, LRRIQ1, LRTM3, MNS1, MUC16, MUC3A, MUC5B, MYO6, OR13C8, OR4M2, OR7G3, PABPC3, PCMTD1, POLN, POLR2C, SDHA, SIRPB1, SKA3, SLC25A2, SLC9B1, SPATA31C1, SPDYE3, STATH, TAC4, TCHHL1, TMBIM4, VCF2, XIRP2, ZNF28, ZNF717
Column: ADVS-13-e07602-s001.docx-2-Gene

Genes (5): ARID1B, ATP2A1, BTK, MSH6, TP53
Column: ADVS-13-e07602-s001.docx-4-Gene

Genes (256): ABCA13, ABCA9, ACIN1, ACTA1, ACTC1, AGO3, AK2, AKAP13, AKAP7, AKNA, ALKBH5, AMDHD2, AMER2, ANAPC4, APOA1, ARL8B, ATP2B1, ATXN10, AVEN, BACH2, BBOX1, BCLAF1, BIRC2, BRF1, BRPF3, CADPS, CAMK2D, CAPN7, CARS1, CASP10, CAT, CBR3, CC2D1A, CCDC9B, CCN2, CD274, CD300LB, CDH2, CDH4, CDHR5, CDK2, CDV3, CEP104, CEP83, CFAP20, CGGBP1, CIT, COQ6, CPNE4, CPSF3, CPSF4, CSNK2A2, CSPG4, CTCFL, CYFIP2, CYP4V2, DAB2IP, DAPK1, DCAF1, DECR2, DEPDC5, DIS3, DISP1, DLGAP1, DNAH3, DNAJC19, DNAJC8, DVL2, ECHS1, EFHD1, EIF2AK4, ELP5, EPS8L2, ERBIN, ETFB, EXOSC10, EXPH5, EXTL2, FAM32A, FAM50A, FAM78B, FARS2, FBXL14, FH, FHDC1, FIGNL2, FOXO3, GAR1, GGH, GMDS, GNA11, GOLGA2, GOLGA8N, GPNMB, GPRASP2, GRK3, GRSF1, GTF2IRD1, GTPBP1, GTPBP4, GUF1, HEATR4, HERC2, HES5, HEXIM1, HK1, HMCN1, HP1BP3, IGFBP1, ILDR1, INTS4, IP6K3, ITGA6, ITPKB, JHY, KCNG3, KCNN1, KDM5D, KHDRBS2, KHDRBS3, KIF23, KIF7, KLK14, KLK2, KMT5A, KPNA6, LONP1, LSM5, LTV1, LUZP1, LYAR, MAGED2, MAGOH, MAPK1, METAP2, METTL22, MGAT5, MORC2, MPP4, MRPS18B, MRPS24, MTFR1L, MTHFS, MTMR6, MTPAP, MUC5AC, MYH7, MYL12A, NCOA5, NCOR1, NDUFA8, NEDD4, NEFH, NLRP12, NOC4L, NOD1, NOLC1, NOP14, NOP16, NOP9, NPEPL1, NXN, OBSCN, OSBPL8, PAFAH1B1, PBRM1, PCK2, PDZD11, PES1, PFKFB2, PHF8, PIM2, POC5, POLE4, POP1, PRKCI, PROM2, PRP4K, PSMB1, PTK2B, PTPN14, PTRH2, PVR, PWP1, RAC2, RAE1, RANBP3, RBM12, RBM15B, RBM17, RBM6, RICTOR, RMND5A, RNF123, RNPS1, ROR2, RPRD1B, RRN3, RUNX2, S100P, SAP18, SEC11A, SELE, SETX, SFMBT2, SFXN1, SGPL1, SHANK1, SHPK, SLC10A7, SLC24A3, SNORC, SNRNP40, SNU13, SPECC1L, SPOCD1, SPTBN2, SRP54, STAC2, STK10, STOML3, TAF13, TAF5, TAF6, TCHHL1, TDRD3, TDRD6, TGFBR2, THOC6, TICRR, TIGD5, TK1, TMCO6, TMED10, TMF1, TMPRSS7, TRMT10B, TSPYL6, TXLNA, TXNL1, U2SURP, UBE2D1, UBE2L5, UNC5A, UQCRFS1, USP17L17, UTP4, VAT1, VPS13B, WDR18, YY1, ZAR1, ZC2HC1A, ZNF347, ZNF462, ZNF548
Column: ADVS-13-e07602-s003.xlsx-list-Unnamed_1

Paper: PMC12767083
